Paper: PMC12500996
Source: Rummagene, which extracts columns of genes from supplementary tables. Genes are given as human symbols even where the study used another organism, and not in the table's order.

Column: 41398_2025_Article_3578.nxml-Table_2-Gene
Genes (5): CFAP44, MIMS2, RUVBL2, NEIL2, SLC9D1

Column: 41398_2025_Article_3578.nxml-Table_3-Gene
Genes (11): SLC22A10, QPCTL, GLDN, CHRND, COL3A1, FAM90A1, H1-4, DHX58, PLAT, SLC9D1, GPHB5

Column: 41398_2025_3578_MOESM1_ESM.xlsx-S2-Table_S2_Single-variant_association_analysis_in_African_ancestry_Top_200_variants_were_listed_Ncase_864_Ncontrol_926
Genes (176): DMBT1, GLT8D2, MAST2, GPA33, PARP2, CASTOR1, EXOC1, NSMAF, TRIML2, NRIP2, TRIM64C, TBC1D26, CHD8, ZBTB8A, DNAH9, CPQ, PDCD6IP, SARDH, CUBN, ABCA6, MANBAL, SUSD1, POLN, MOV10L1, CELSR2, KANK1, SSH1, DIPK1A, EXOC6, DYNC1H1, ACO1, SLC38A10, SLC16A1, CELSR1, TYRO3, PTCH1, SPATA31D1, QRICH2, SNED1, ZNF565, GTF3C4, MMP25, WFIKKN1, PRG4, RABEP1, TM4SF19, SRRM2, SNX8, CDK11B, PLA2R1, MYOM1, CIZ1, CPAMD8, GPATCH1, SHANK3, C16orf96, EPB41L4A, REST, INTU, ABCA1, HSPBAP1, LRRC58, ALMS1, ITGA6, TFF3, FRMD3, DEPDC1B, NET1, RAB6D, ACTR2, POLR3A, RC3H1, CYP2B6, SLC35B4, PANX1, B4GALT1, FCAMR, IL37, ING3, C11orf16, FAM13B, CYP2A7, SRP72, CNTNAP2, PARD3, KRT36, DSPP, SOAT1, OR5B21, IL22RA2, MYOF, CEP135, HIPK2, CEP44, RASGRP2, ACTN1, MINDY2, CLRN2, WDR82, SLC25A39, ACAA2, DENND6B, PCDHGB6, TRPM7, TUBGCP3, DIDO1, TAF1B, COL20A1, PBXIP1, NCAM2, LACTB, BOC, PYHIN1, KCNS3, NOM1, TTN, ARID4B, CHRND, OR5B2, PATL2, TTC5, MSANTD4, CPA5, RYR1, TSC22D1, SPATA31C1, TSPYL1, COL6A2, WDR73, ASTN2, TPH2, GGTLC1, NOS1, NEIL2, PRDM7, AMZ2, C17orf107, TVP23B, CFAP44, EPX, ZNF500, OVGP1, GLYCTK, GATA4, ZCCHC4, MLXIPL, CEP192, RNF17, IL17RC, SPTBN4, CCT3, FREM1, SLCO1B1, ALDH8A1, SIGLEC5, ADAMTS14, PIGQ, SLC6A9, LRP2, C9, TRA2B, PTPRH, NME8, MOGAT1, PAFAH2, RYR3, DZIP1, AK2, NCOA6, KLHL30, PCDHGA8, SLU7, PTPRS, PCSK6, SLC29A3, PSTPIP2

Column: 41398_2025_3578_MOESM1_ESM.xlsx-S3-Unnamed_2
Genes (175): PARD3, NINJ1, PTPRS, SUSD1, NOS1, CASTOR1, CDK11B, CEP44, SPATA31F1, ATP1A3, MINDY2, BOC, CNGB1, GPHB5, OR8S1, SLC22A25, PPEF2, NOM1, POLR3A, POLN, QRICH2, SLC11A2, MIMS2, CD22, IL37, FANCG, CFAP44, KIF24, ADAM28, THBS2, DMBT1, RPL36, NRIP2, CLRN2, IL17RC, TYRO3, CCNE1, SSH1, CCT3, PDE3A, PTCH1, BICD1, IKBIP, PRDM7, GLT8D2, WFIKKN1, GPAA1, ZNF568, SLCO4C1, AMZ2, NME8, NEIL2, TAF1B, ADCY2, SNX8, RYR1, SLC16A1, TMEM175, MAST3, ABCA1, SARDH, AK2, CCN6, CDHR3, MLXIPL, ZFP69B, AFF3, DIPK1A, TNFRSF13B, MMP25, FRMD3, MSANTD4, JUP, ROCK1, NRIP1, DIDO1, GGTLC1, ITGA11, RASGRP2, LRRC58, ALX4, HIPK2, OTUD4, SLU7, RUVBL2, OR2G2, C17orf107, MATR3, PTPRH, SHANK3, NUAK1, NSMAF, GPA33, PSMC4, TUBGCP3, SLC2A4RG, CPAMD8, PTPN3, SELP, CUL9, GPATCH1, ANK1, HAUS8, COL20A1, TMED3, DNAH9, ABCA6, HDLBP, NXPH3, ZNF565, PRG4, CPZ, PKD1L2, MANBAL, CEP135, XIRP2, CYP2B6, EXOC1, ZNF124, SPATA31C1, CEP192, CELSR1, C9, CADPS, ZNF585A, ASTN2, TREML4, SH3BP5, EXOC6, SCAF11, TSC22D1, KCNS3, SRP72, ZNF500, CPA5, ROBO2, TMEM126A, DRC11, UXS1, ACTR2, ATG16L1, RYR3, PER3, ITGA6, PANX1, GTF3C4, SLCO1B1, KIF26A, IQUB, ACKR2, MYOM1, ZCCHC4, PATL2, CUX1, INTU, DZIP1, CLDN14, TCF4, SLC16A4, FGGY, TTF2, STX18, PAFAH2, AP3B1, C11orf16, DSPP, SLC9D1, C16orf96, PLA2R1, CEACAM1, DTL, IFNA17, PLEKHH1, SLC22A10, SLC35B4

Column: 41398_2025_3578_MOESM1_ESM.xlsx-S4-Unnamed_2
Genes (177): CCDC66, ROCK1, SLC9D1, RUVBL2, TASOR, STPG4, GTPBP2, SETBP1, HDLBP, SRPRA, GPHN, MED24, DNAH11, GMNC, MYPN, ZEB1, OTOF, LNPEP, ALG8, BICD1, ALDH3A1, DCHS2, MROH5, CNGB1, POLD4, CDHR3, DEK, SPG7, CD200, SVEP1, CHRD, B4GALT5, PCDHB5, ACSS3, VEZF1, ZNF804A, KHSRP, ATP6V1D, CUEDC1, WWOX, OR13C2, EGFR, RNF43, FKTN, ATP6V0A2, PARVA, PCK1, FANCG, SLC10A5, CERK, ENPP2, JAK1, MSLN, PLEKHH1, PROK1, NRAP, LRTM3, WDR7, TTC21A, TRUB2, CORO1B, SELPLG, SEMA6A, TMEM59L, HROB, ZNF285, C9orf152, PLXNA4, RHOBTB1, MTUS1, VIT, RGMA, TARS3, SLC27A6, GFI1B, ACACB, MAP3K1, FHL5, COL3A1, DOCK3, GPRC5D, CR1, ITGBL1, EXOC2, DENND4C, TMEM131L, LRRN1, MRGPRX3, RIPOR2, TRPM7, TPSG1, TNN, MYH6, SMIM5, CTNS, EPS15L1, HERC2, SUPT5H, MTHFD1, SYNE2, ENDOV, BAZ2B, GRK2, DNAH8, NXPH3, GREB1, NRIP1, HSPB1, MX1, FCGBP, TMEM126A, RP1L1, SCARA5, SIRT4, RBP1, NHSL1, IGSF10, TMEM62, GGCX, MIMS2, C2orf80, BPTF, NCOR2, PSTPIP1, RRBP1, SLC16A4, AAK1, OR13C5, P2RX7, IFT172, TSSK4, SF3A1, JUP, TCF4, LAMC1, CLPTM1, VWA2, PCDHB11, SMOC1, CACNA1H, SAAL1, PHACTR4, GALNT16, PRSS57, MPP3, SSH3, GRIN3A, PER3, TXNDC2, PALS1, SLC22A10, CRYGB, STAB2, MTR, PCDHB16, ZNF658, SH3BP5, ATP5F1A, CFAP418, CAND1, FAM178B, ZNF219, ARPP21, NDUFAF6, CRMP1, CASZ1, HIPK2, STARD9, CIZ1, ZNF808, SLC39A11, TGM5, PEX14, ANKRD18A, TMEM63B, ALG3, SLC18B1

Column: 41398_2025_3578_MOESM1_ESM.xlsx-S5-Unnamed_2
Genes (170): CEP89, ADAMTSL1, REG3G, SLC22A13, DRC9, TET1, TSPAN9, SUPV3L1, DICER1, GLB1L2, QTRT1, PKD1, DRC2, TMX3, SEPTIN14, PCDHB9, ALG1, PNLIPRP3, ATP5MC3, SCAMP4, TMEM176B, VPS13B, ALPG, NXPE2, SIAE, PPM1J, GALK1, SAMD9L, IGFBP5, CLASP1, LAMA2, PIGC, ALDH4A1, FAM90A1, ITPR2, FAM234B, PIP4K2A, YEATS2, SYNE1, CD200, MEST, TULP1, FRMD1, IGFALS, CCPG1, GPHN, SLCO4A1, ALS2CL, EFCAB6, ANKDD1A, BUD23, HIRA, TUBG2, LRP1, FOXR1, HAUS8, SMARCA2, DOCK2, APBB3, ZFPM2, YTHDC2, MEIOB, OBSCN, SLC4A9, FOCAD, INCENP, L3HYPDH, RUVBL2, HDAC10, DENND6B, CEP131, CNTN3, RETREG2, MCM7, GIMAP8, ALDH16A1, SULF2, ZNF468, ATP7B, MS4A10, KCP, DGKQ, APBB1, FREM3, TMEM144, STPG2, PKN2, TAF3, SLC9D1, SERPINF1, NUP62, ZFP69B, TASOR2, OR52W1, PAK4, COL15A1, CHSY1, RIPK4, HSP90AB1, NDUFS4, SCN10A, STK11IP, ATP8A1, AFAP1L2, HTRA1, PKD1L2, LRCH3, ADCYAP1, ITIH2, CIITA, ENDOD1, TRRAP, ATP1A3, PNLIPRP1, KIAA1328, CCDC61, AGAP6, TTN, TENM2, ATG2A, FLYWCH1, IAH1, IRF8, GPHB5, NUBP2, ARMS2, ZNF750, IL32, EFR3A, MED12L, SPN, C1orf159, NOTCH1, PRRC2C, M6PR, ZNF274, STON1, THSD7B, CEP295, PTPRS, ACCS, FGFR4, ARAP2, UBXN2A, BPIFA2, KIAA0513, PTPN3, LRIT1, DLX2, OTUD4, FLT3LG, CYP2R1, CNTNAP1, PCDHA11, HAUS5, DROSHA, MATR3, LMLN, DNM2, SLC26A3, ANLN, NFATC4, DTL, USP35, TNFSF9, VPS9D1, IGSF5, LECT2, SUGP2, BFSP1

Column: 41398_2025_3578_MOESM1_ESM.xlsx-S6-Unnamed_2
Genes (172): CHD1L, TET2, SLC22A8, IGF2R, RCCD1, TENT5C, TNNI2, CPZ, PPP2R1A, HMCN1, CTNNA3, UBR5, DUSP6, STRN4, CIZ1, CIT, PTGER4, CRNKL1, GMPS, STAM, COG2, TTBK2, GPR152, GPA33, TBX21, TCAIM, UBASH3A, KICS2, MECOM, CCDC88C, BLTP1, AHNAK2, SLC16A1, C9, INPP5F, PCDHGA8, HSPG2, ZCCHC14, TTC12, ZNF500, SLC35B4, ELSPBP1, ANKRD53, NCAPG2, TNFSF13B, PCDHGA6, FUOM, COL27A1, CEP44, CEP135, CD82, POLN, NLRP13, TEP1, NFX1, TTC5, EBLN2, ABCF3, PARD3, ABHD2, WFDC3, ITPR1, STARD13, ARSB, DEPDC1B, WARS2, PTPRS, SRRM2, ZNF396, AMZ2, SND1, PBXIP1, FAM90A1, CCDC51, RGMB, GRIP1, SLC2A6, USF3, ACVRL1, PLD2, OR8S1, APOBR, AMDHD1, DLC1, PARP2, SEC23IP, SPPL2B, SOAT1, ATAD3A, TFB1M, ANO9, MYH7B, ZNF621, JSRP1, ADAMTS18, NFRKB, WDR82, DMBT1, ZC3H14, ING3, CST4, OR4L1, TMA16, RESF1, FGD2, ENGASE, ASTN2, MYBPC2, HERC2, CDC42BPA, ERVFRD-1, PLCE1, TIMM23B, SRPK1, C6orf118, SMOC2, ILKAP, EIF2D, CCNB1IP1, LRGUK, WDFY3, TET3, TBC1D8, C16orf96, SCAF11, SIPA1L2, H1-10, FAM13B, TRPA1, CFAP44, TPH2, FKBP10, MINDY2, HMCES, RGS6, CIB4, PTPN21, STXBP5, NEIL2, PSTPIP2, SYNE1, CPA5, PCDHGB6, GOLGA1, HEATR6, EVC2, COL6A1, C17orf107, TRERF1, UCMA, ERICH3, HHLA1, CYP11B1, AGPAT3, KLK1, CYP2A6, PDE4A, PARP4, ZMYND15, OGDH, KCNV2, SPATA31C1, CCR9, FN3KRP, LRRC43, SLC44A2, NUP188, KLKB1, SUSD1, CYP4F8, CNBD1, PRAMEF17

Column: 41398_2025_3578_MOESM1_ESM.xlsx-S7-Unnamed_2
Genes (168): TRIM22, CHRND, RFNG, SLC39A12, ROR2, ARHGAP26, CEP68, ATM, SMPD3, IREB2, SETMAR, CD207, IHH, RESF1, LY9, SEMA7A, POP5, NME8, CEMIP, CPNE7, CYP1A1, DSCAML1, RRBP1, KDM3A, HMX3, FCRL6, SRR, TNFRSF10A, LAMB1, MAPK8IP2, AP1M2, CYP3A5, ABLIM1, STT3B, RINL, CRYGB, TTC14, RNF157, SIMC1, TNFRSF21, DNTT, PCDHA8, MLC1, FGD6, KDM7A, FRMPD2, FSCB, MED13L, FAAP20, MTIF2, PRSS21, CIMIP2A, MIOS, HERC6, PSG7, DNAAF1, MAST2, AK2, WASHC2A, WDFY4, HCST, PLEKHO1, ZNF683, EZH2, FOXK2, ASAH1, IRX1, DPH1, PLEKHG2, RELN, PRUNE2, MLXIPL, OR10V1, WDR73, NOS1, KDM4E, TREML4, CLK3, IGF1, HERC1, REC8, GATA4, NCOR2, FBXL22, RPAP1, ACSM2A, CHRNB4, SMOC2, MAPKBP1, QARS1, MACF1, LHFPL6, TPP1, DBF4B, GPRC6A, BLTP3A, TPM4, RNF213, IRAG2, CPA4, NAALADL1, INTS1, WDR41, UBR5, LEFTY1, CACNA1D, VWA5A, ERICH6, PCDHA7, C1QTNF6, CLK4, PLIN4, CCDC102B, SALL4, SNX7, PCM1, PCLO, H3-3B, AGPAT4, DNAH17, EXO5, UCMA, BAZ2A, SPTLC1, INSC, PTCH1, PLCE1, WDR53, ZNF805, ZC3H12D, ZFP69, KREMEN1, VLDLR, VSTM4, GRK1, PCDHA12, BRD4, GGTLC1, PTPRG, ZC3HAV1, CCNI, CEP152, SV2A, MAP4, NAA25, DSPP, IL1B, CYP4F22, KL, SACK1F, CACNA1G, CHAF1A, PSPN, CLRN2, NMUR1, ARID4B, CNDP2, DMTN, MKI67, TMEM63A, DENND2A, RIPOR3, MEFV, ZGLP1, SLC15A5, ARID5B, SNX31, VWA5B2

Column: 41398_2025_3578_MOESM1_ESM.xlsx-S8-Unnamed_2
Genes (177): PARVA, MINDY2, PIEZO1, AGTPBP1, PALS1, AASS, TMEM131L, WARS2, SLC2A6, VILL, DNAH17, SLC22A25, RECK, PCDHB5, ALDH3A1, ATP6V1D, CTNS, HEATR6, TGM5, KCNV2, USF3, GPA33, STRN4, MATR3, RGS6, WFDC3, DMBT1, PLD2, NLRP13, SND1, AGPAT3, CYP2A6, TREML4, GMPS, TRERF1, ANO9, TNNI2, PKHD1L1, ELP2, ROCK1, FKBP10, ABCC11, PLEKHH1, ARSB, TCAIM, NCAPG2, COX6C, WDFY3, SYNE1, BICD1, GTPBP2, PARP2, CCDC88C, PCDHGB6, CIB4, FN3KRP, MROH5, SRPRA, PALM2AKAP2, PCDHB11, MIMS2, TSPOAP1, CPAP, VPS13B, FBXO3, NEIL2, PDE4A, TM4SF19, LOXHD1, TMEM60, FBN2, TLR4, SUSD1, UCMA, SMOC2, AMDHD1, BCR, CPA5, RIPOR2, C9orf152, PRAMEF17, LRRN1, DLC1, IL15RA, SPATA31H1, SLC2A4RG, ERVFRD-1, FRMD3, TENT5C, IGF2R, TTC12, IFNA17, DPY19L1, TCF4, RNF43, GOLGA1, ERICH3, EBLN2, LCP2, ELSPBP1, CRNKL1, CST4, CHD1L, SWAP70, ALPK2, DNAH11, GFI1B, ABHD2, C17orf107, SLC27A6, PCDHB1, TPSG1, PLCD1, SPATA31F1, TBPL2, STX18, CNGB1, MED24, ADAMTS18, PCK1, PRSS57, STAB2, HMCES, WDR7, NRAP, CFAP44, SPATA31C1, JAK1, CPZ, OR8S1, LNPEP, CCNB1IP1, CASZ1, H1-10, SH3BP5, TET2, SIPA1L2, C12orf56, SLC41A3, ZNF808, CC2D2A, ATP6V0A2, INPP5F, SLC22A8, TNFSF13B, SUPT5H, GPAA1, SLC35B4, PRPF6, HROB, UBR5, ZFYVE28, ATAD3A, C2orf80, NAA25, TMPRSS13, HDLBP, CTNNA3, TFB1M, ZNF658, CCR9, C6orf118, C16orf96, ZCCHC14, ITGBL1, MTARC2, ASTN2, SEC23IP, COL6A1, FANCG, EGFR, SLC22A10, VEZF1, SH3RF2, CACNA1H, NUP188, RUVBL2

Column: 41398_2025_3578_MOESM1_ESM.xlsx-S9-Unnamed_2
Genes (168): GPHN, PKD1L2, CCDC175, PCDHA7, MKI67, PSPN, FBXL22, MACF1, TNFRSF21, VSTM4, GRIP1, AK2, ABCC4, PLIN4, PTPRS, STK11IP, MS4A10, VPS13B, VLDLR, STK31, PTPN3, IHH, EGF, OR51L1, CYP3A5, SRA1, WASHC2A, RINL, HAUS8, CPNE7, VWA5B2, LY9, TGFBR1, MED12L, RCC1L, SACK1F, IGF1, LRIT3, MEST, HAUS5, RIPK4, ITPR2, KNTC1, IRX1, L3HYPDH, FARSA, AFAP1L2, APBB1, AGPAT4, DSPP, UCMA, KREMEN1, OR10J1, KDM7A, DNAH17, ZFP69B, OTUD4, ATP7B, CCDC102B, GRWD1, TIMM44, WDR76, FAAP20, SVIL, BPIFB2, ATG9A, FOXF2, PIP5K1C, FGD6, ADAMTSL2, NUP62, C1orf159, VWA5A, HTRA1, RNF213, IREB2, PLCE1, MEFV, NRDE2, CNTRL, HERC1, SLC34A1, LECT2, FOXR1, LAMA2, PRUNE2, SNX31, TNFSF9, IL1B, SMOC2, RELN, IFRD1, TRRAP, INCENP, SRR, ANKDD1A, PM20D1, CEP152, TESC, PCDHA8, CHAF1A, TCL1B, TBC1D4, DOCK2, IQCE, PNLIPRP3, HCST, GRK1, TTC14, SV2A, ITGB2, GPHB5, ZIM3, ATP9A, LHFPL6, AAK1, NEBL, CCNI, SPN, BAZ2A, PCM1, NPY2R, WDR53, PAX4, EML2, DPP3, IGFBP5, TRIM22, CUBN, RESF1, DNAH2, RHOD, IGSF5, FBRSL1, ZNF683, ZFAND1, TPP1, CPA4, ACSM2A, ASAH1, DRC11, CDH24, PCDHA12, ZFPM2, CHSY1, USP32, PTPRG, LRCH3, IFI30, NME8, ARHGAP26, KCP, MICAL2, ARID5B, ALPG, PCLO, DAZL, VPS9D1, TREML4, RASL11A, TTN, ZC3H12D, INTS1, TRIM47, UBXN2A, WDR41, CEP131, CNTN3

Column: 41398_2025_3578_MOESM1_ESM.xlsx-S10-Table_S10_Gene-based_tests_in_European_ancestry_Top_200_results_were_listed
Genes (108): PRPF4, KLK13, SH3BP5, BEND7, THRAP3, PCDHB11, SLC9D1, CCR3, LAMTOR5, NEK9, CHST9, SLC22A10, IFNA17, INA, DEFB126, HSPB1, CDHR3, MED24, UQCRH, ZNF496, M1AP, PCSK5, FAM90A1, ZNF484, ST8SIA6, PRDM2, RERG, SLITRK5, TMEM126A, GCGR, PRKAR2B, PTTG2, C21orf91, UGT1A5, INCENP, SETBP1, H2BC18, TMX3, OR10H3, TOR1B, MIMS2, UBE3B, RIMS2, ZNF587B, USP42, CRMP1, ROCK1, PTPRN, TNFRSF9, TWNK, CLEC5A, LARS1, DBR1, OXCT1, ARHGEF12, ZNF585B, FIGN, B4GALT5, GPHB5, IFIT5, ODF2, ZFAND3, GPAA1, MTUS1, PITX2, PLXNA2, ECHDC2, VPS13B, CILP2, TRIM17, ETFBKMT, ZNF774, IFT81, PROK1, CMBL, CPT1B, TMEM170A, ZNF274, CCT3, OR2S2, RAB21, CD38, SGO1, ARHGAP40, MORN3, SENP6, OGFOD1, AGXT, NXPH3, PDZK1IP1, GALC, TCTN1, POLR3K, ZNF584, UXS1, PGBD1, ANKRD7, ACACB, ABHD13, NOS1, ZNF512, CFAP44, CCIN, ALG8, HOXB5, TCN1, CD7, JADE1

Column: 41398_2025_3578_MOESM1_ESM.xlsx-S11-Table_S11_Gene-based_tests_in_African_ancestry_Top_200_results_were_listed
Genes (126): PDCD6IP, ARK2N, ELF2, MAP3K14, MTMR7, C11orf16, RYR3, STIM2, EMC9, ANKRD18A, SLC16A1, H1-4, ZNF180, CRYGC, CUL7, NPVF, SLC35E2B, RSF1, GALNT17, ZDHHC16, COL5A1, CEACAM18, B4GALT1, ZNF148, NUP153, LIPE, PARP15, RPL4, CHRND, BBS9, SLC35B4, RAB4B, FGF23, CELA2A, VPS16, NLGN1, MMP17, HHLA1, IL37, MROH1, PRR12, GLDN, FLT3, ATP13A4, RPH3A, ADH1C, CIZ1, HBD, DTX1, CUBN, LRRC58, C1QB, TRA2B, STEAP3, PLAT, OTX2, ATG4D, CHD7, TSGA13, DAOA, PTCH1, MOGAT1, ETV1, FCGR2B, NYAP2, CASTOR1, LACC1, NUDT18, RDH5, TNNI2, VSTM2L, ADCK5, ZSCAN12, NOP53, C9, PCDHA5, CARD14, HNRNPUL2, ALOX15, CDC50B, FAM13B, RIT1, CEP44, SCN1B, OLFML2A, TNFRSF4, GNA11, CEP78, EXOSC2, PLEKHH3, SBF2, HAL, NRG3, PAFAH2, HTR7, NAA15, MYRF, TBXA2R, PATL2, SLC2A13, AK2, GPATCH1, OR10K1, ZNF791, OASL, DHX58, RBM39, TRARG1, OR4F6, EPX, TSPYL6, MAST2, OR10R2, ACSM4, VPS33B, CUX2, PTPRB, CAV1, STAC2, AMDHD1, ADAM20, COMMD9, CYP4F12, RFX8, CCDC39, CST11

Column: 41398_2025_3578_MOESM1_ESM.xlsx-S12-Table_S12_Cross-ancestry_gene-based_meta-analysis_in_Yale-Penn_Top_200_results_were_listed
Genes (138): OLAH, MRPL54, ZNF846, OTUD4, PGLYRP2, SCCPDH, NOXRED1, IGFBP5, AGXT, ZNF592, TTC21A, MIMS2, COL3A1, CUX2, MYBPC1, LSS, ICOS, PRDM2, FAM90A1, ITGAX, MICU3, COL9A3, TRIM17, SLC16A1, FANCM, MADCAM1, UCN3, DDX21, FRMD3, PAFAH2, ZNF878, SFRP1, NHLRC2, ZNF317, XPNPEP1, EBPL, GON4L, MYRF, RIT1, TBC1D9, ANAPC11, CPT1B, PPA2, PBXIP1, HECTD1, ZNF233, SENP6, FNDC4, TRARG1, INTS13, ITGA9, CAMK1G, CHRND, MORN3, LAMTOR5, COL12A1, CIZ1, CATSPER2, TRDMT1, VPS13B, GPHB5, TMEM138, CIPC, CDT1, BEND7, AKT1S1, TMEM126A, PTTG2, ANKRA2, INCENP, CEP128, TSR1, ZNF584, SMPDL3B, QPCTL, HMGA1, SLC26A7, IFNA17, EXOC6, SEC22A, GAREM1, FOXN1, UGT1A5, BRCA2, ATP2A1, NR4A1, CAB39L, LTBP1, FGFRL1, TOR1B, TNNI2, GJA9, MS4A10, PITX2, GPATCH1, ADAM20, UXS1, GCGR, SUSD6, CDK8, LGI2, IL17RD, DDHD1, PMS2, CLEC7A, GRM5, ADORA3, BCKDHB, NUSAP1, P2RY14, ISG20L2, PRKRA, LY86, DEFB126, TBXA2R, NEK9, THRAP3, SLC22A10, TSPYL6, LHCGR, GALC, NUF2, DDX28, ZNHIT6, SLC9D1, OR2S2, CILP2, B9D1, JAML, SLCO1B1, MAP3K14, NDUFS3, CCER1, KCP, GAB4, MFGE8, MMP17, OR51V1

Column: 41398_2025_3578_MOESM1_ESM.xlsx-S13-Table_S13_Gene_expression_changes_in_postmortem_brain_tissues_and_cell_types_in_OUD
Genes (5): CHRND, FAM90A1, MIMS2, DHX58, PLAT
